Gene lists read by software from the paper's tables and supplementary files (Rummagene). Names were converted to human gene symbols, whatever the organism studied; row order is not kept.

Genes (14): ADRA2A, BCL10, CCL2, CCL20, CCND1, CXCL6, GNMT, HDAC2, HDAC3, IGFBP6, PEMT, PTGS2, SOD1, VCL
Column: v1.xml-Table_1-Gene

Genes (229): ABCC4, ACTB, ACTC1, ADRA2A, ADRA2B, ADRB2, AHR, AKT1, ALG12, ALPI, ANGPTL4, APOE, APP, ASPM, AURKAIP1, B4GALT1, BAX, BCL10, BCL2, BLVRB, CASP1, CASP3, CAT, CCL2, CCL20, CCNB3, CCND1, CCR6, CD14, CD163, CD2AP, CD44, CDK4, CDK6, CDKN1A, CGN, CHAC1, CHGA, CLDN1, CLDN14, CLDN3, CLDN4, CLDN7, CLGN, CNKSR3, CORO1B, CPSF2, CTSD, CXCL1, CXCL10, CXCL5, CXCL6, CXCL8, CXCR2, CXCR3, CXCR6, CYP1A1, CYP1A2, CYP2D6, CYP3A4, CYP3A5, CYP7A1, DAPK3, DCLK1, DEFB1, DEFB4A, DNPH1, DPP7, DUOX2, EGFR, ENO1, F11R, FABP2, FADS3, FFAR2, FFAR3, FKBP2, FLNA, FOS, FOXP3, G6PD, GCK, GCLC, GHRL, GLP1R, GNMT, GOT1, GPBAR1, GPT, GPX3, GSK3B, HBA1, HCAR2, HCAR3, HDAC1, HDAC11, HDAC2, HDAC3, HDAC4, HDAC5, HDAC7, HDAC8, HDAC9, HERC5, HK2, HMOX1, HNF4A, HPGD, HTR1A, ICAM1, IDO1, IFNG, IGFBP6, IKBKE, IL10, IL11, IL12A, IL12B, IL17A, IL18, IL1A, IL1B, IL2, IL22, IL22RA1, IL22RA2, IL24, IL4, IL4R, IL5, IL6, IRAK1, IRAK4, IRS1, ITCH, JUN, JUP, LCN2, LDHA, LEP, LGR5, LPA, LYZ, MAGI3, MAPK1, MAPK14, MAPK3, MAPK8, MCCC1, MGAM2, MGAT3, MGAT4A, MGAT4B, MT-CO1, MUC1, MUC2, MYC, MYD88, NFE2L2, NFKB1, NLRP3, NLRP6, NOS3, NOX1, NQO1, NR1H4, NR4A2, OCLN, ONECUT2, PAK1, PALS1, PARD6B, PDCD6IP, PEMT, PGP, PLIN2, PPARG, PRKCZ, PTGER3, PTGS2, RAC1, REG3G, RELA, RHEB, RNF144B, RORA, SERINC2, SESN3, SFN, SLC17A4, SLC19A2, SLC19A3, SLC22A6, SLC26A3, SLC40A1, SLC5A8, SLC9A3, SLITRK6, SMN1, SMURF2, SNAI1, SOD1, SORBS2, SSTR1, SSTR3, ST6GAL1, SULT2A1, TAB2, TCF7L2, TGFB1, TGFBR1, THEM6, TJP1, TJP2, TJP3, TLR2, TLR4, TLR5, TLR6, TLR8, TLR9, TNF, TP53, TPH1, UPK3B, VAMP5, VCL, VDR, VEGFA
Column: DataSheet1.csv--Gene

Genes (9): ADRA2A, CCL2, CCND1, GNMT, HDAC2, HDAC3, IGFBP6, PEMT, SOD1
Column: DataSheet2.csv--G

Genes (13): ADRA2A, BCL10, CCL2, CCND1, CXCL6, GNMT, HDAC2, HDAC3, IGFBP6, PEMT, PTGS2, SOD1, VCL
Column: Table2.xlsx-MR_summary_table_5digits-Gene

Paper: PMC13710217
